Source: Rummagene, which extracts columns of genes from supplementary tables. Genes are given as human symbols even where the study used another organism, and not in the table's order.

Genes (6): BCLAF1 RBM8A SF3B1 THRAP3 PLRG1 SRRM2
Column: NIHMS2206910-supplement-1.pdf-1-0_6

Genes (6): SNRPB2 RBM25 SNRPA1 DDX39B SRSF6 POLDIP3
Column: NIHMS2206910-supplement-1.pdf-1-Unnamed_46

Genes (5): UBAP2L HNRNPF EIF4A3 RBM12 DDX41
Column: NIHMS2206910-supplement-1.pdf-7-Unnamed_1

Genes (12): BCLAF1 THRAP3 DDX39B SRSF10 RBM12 PNN UBAP2L DDX41 SAP18 IK PLRG1 DDX46
Column: NIHMS2206910-supplement-3.xlsx-1_cDNA_constructs-Candidate

Genes (12): DDX39B RBM25 RBM8A SAFB SNRPB2 HNRNPM SON HNRNPF POLDIP3 BCLAF1 PLRG1 THRAP3
Column: NIHMS2206910-supplement-3.xlsx-2_Antibodies-Target

Genes (2444): PRODH IPO4 VPS11 RPS6KA1 IL33R CLSPN PPP1CA WRAP53 ABHD14A SLC39A4 PLA2G6 LOC124900940 PTK6 OLAH PRRT4 NT5DC2 LMNB2 CCIN KANK2 GFI1 PSMB4 WDR77 POMGNT1 APH1A MCAM KNTC1 ANKRD29 CGNL1 SERPINC1 SCN4A GPR32 A1CF JAK3 GLMP APOBEC3F PCYT2 PET100 SUN2 PRSS8 CABLES2 KLF12 CD8A STUB1 ZER1 STX19 TRAPPC4 PTPRB NR1H2 BOP1 SAMD1 LYPD6 PSMC3IP USH1C TCERG1L DEPTOR DDX49 TRABD ABCB6 PFKFB2 JMJD8 ZC3H7B PPP1R27 CENPN SMC2 CNTNAP1 GABRQ POLR2E CCNF ZNF485 PTGIR DDX56 SLC4A5 CATSPERD ERFL ACP2 CALB1 SPATA31A6 TMEM54 ATP6V0D1 FASLG DNMT1 IFI30 TMEM160 DEPDC1B RRM1 DSN1 REXO5 CDH3 DEF6 FAM111A DLG4 LOC124900418 DMAP1 MFSD12 CEP295NL OSBPL5 IFNE ATP8B3 TLE5 SEC14L4 ZDHHC8 MYT1 GBF1 INSL5 RELT ROM1 ANO8 LHFPL6 USP20 TMEM106A RILPL1 UBE2T OGFR FBXW9 DCTN2 STK32C AGAP2 HDAC3 TCEANC NUP85 PRKAG1 FBXO6 SLC43A1 RAPGEFL1 SRGAP2 NCLN FARSA PPFIA3 CIMAP2 ALKBH6 PDLIM2 SIRT6 SNAI3 GOLGA8J RHCE LMF2 CCNO SACK1A F2RL2 ARAF IFNL2 BCKDHA CAPN1 CIMAP1B RNH1 FBN2 TENM4 RAD51AP1 PIH1D1 ADRA1D CC2D1A NDST1 DPH2 GAMT APOLD1 TMEM125 DUSP23 DMTN ADAP1 SHMT1 FANCA SYP TOP3B CRAT ZNF367 SSC5D NKTR SMYD5 MCF2L BLOC1S1 KLC4 MINDY2 ARFGAP2 SCRIB ZWINT ERBB3 ESPL1 CGN CEP170B ARL6IP4 MRPS18A OSBPL7 KIF3C INTS1 MARCHF4 YIF1A ZNF502 MYO16 KIF2C GNG2 ANKMY2 MEF2C ANO2 CDAN1 CA2 YDJC CYTH3 SH2B1 LAMB3 DPM3 DAXX RABL2B LLGL2 CCM2L PSD2 BICC1 CD2BP2 PPDPF SSRP1 MIF4GD STX5 PLD1 FAM81B SPAG7 TMEM225B OAZ1 DNAI4 FGG SSH3 DCXR FOSL1 PTBP1 RRP7A COLGALT2 STC1 MANSC1 KCNN1 SLAMF7 AAMP PRAF2 SNCG ANKRD34A SMG9 SNAI2 HDAC5 PCDHGB5 VPS28 STIL PLEKHD1 TMEM120B APRT GDPD5 FHIP1A SMIM1 FANCB NUDT14 SULT1B1 FADS3 CXorf38 PRELP CRAMP1 INHBC DNLZ EDC4 QPCTL CSK FBRS SPINT1 ALG12 CES2 PLA2G4C ENO2 GTF2H4 CATSPERQ SNED1 BRME1 ZNF703 ULBP2 ANKRD52 GATD3 CDK18 DPYSL4 RNASEH2C P3H1 TGFBR3L NECAB3 OTOP1 ITGA3 THPO OTC NOC2L PLA2G4F TP73 FBXL15 SPC24 PIMREG KREMEN2 SMIM44 F7 TMEM134 CLUH WWC3 CASTOR1 DDA1 DOCK10 CDT1 SAP30 SLC5A6 IL10 XAB2 RUSC1 GPR37 TESK2 POU4F1 GATD1 SERPINB7 H4C1 TP53I13 GUCY2D SFXN3 HSPBP1 B3GNT4 USF2 METTL8 EML3 PAQR4 PLXND1 FBXO17 SLC25A11 CDK2AP2 NWD1 FMN1 PEMT SPTAN1 TEDC2 SSPN E2F2 MRPS34 DOC2A PLD2 GSS ESAM HLA-E SFI1 LAMA4 TMPRSS13 ESRP2 PHLPP2 ATAD3A HES4 ANKRD45 CTHRC1 LYPD5 GINS4 ATG4B TNPO2 MAZ CSF2 LARGE2 ABHD8 RRM2 EEF1AKMT1 PADI1 FANCG GOLGA8N ATF5 HRG MMP14 SIGMAR1 RETSAT DGCR6 CENPA ARRB2 APOL3 DNAH2 KCNC3 ALDH3A1 SIRT2 PPM1J P2RX4 PODXL CGREF1 GPS1 FSD1 PRICKLE4 TRPC4AP LOXL2 POGLUT2 KLC2 ATXN2L KPTN LOC124903757 SERTAD3 RXRB LY6D LOC112267968 PACS1 ARHGAP1 PCGF2 FLNC PPIL6 ST3GAL4 STEAP4 RAVER1 PPFIA4 KMT5C TMEM31 RALY PRRT2 SYVN1 GPR108 PC KIF1C KAZALD1 RABL6 PRIM2 MIEN1 MICAL2 METTL4 HTRA2 CLDN16 SLC25A22 ATP13A1 C1QL4 NOTCH1 FAM50A PDAP1 CERS1 CEP97 PLEKHG2 DND1 TRIOBP PREX1 RGS16 APOL1 XDH WDR35 DCAF15 CHAF1A SH3GLB2 FANCD2 OR2A7 SYTL4 DDC ARHGEF5 CLPTM1 GPD1 CDK16 COMMD4 BFSP1 PFAS MROH1 MSRB1 HAUS5 SYDE1 SNX17 MMP11 GABRD CATSPER4 GPSM3 PRPF31 FOXP2 ADRA2B CR2 CAMTA2 ANXA10 SLC2A4RG RIOX2 NAGA PHLDB1 ANO1 MAPK13 TUFM PLCB3 ATP6V0A4 SLC6A17 DTYMK UNC93B1 TIMM13 ARL14 PRX DCLRE1B NPR3 CTSE ZNF687 MAST1 CDIPT SLC4A10 MMP1 IVD ELAC2 SYTL5 GTF2IRD2 SNTA1 CRIP2 APOBEC2 TMEM147 FRMD8 POLE MEX3B RCE1 MCM5 MCRS1 FBXO5 TMPRSS11E RPS6KA4 IQCE MPV17 STAT6 LYPLA2 SLC25A52 RGL3 FHIP1B RECQL4 ESM1 PYCR2 NAT16 KIF15 MCM7 DENND2C CORO6 ABHD17A OTUD1 ABHD16A C22orf39 RSAD1 PLCD1 IRF3 CCNA2 CEP250 POLQ LRRC73 DONSON POLRMT FTSJ3 RPE65 WDR13 LRRC45 SSBP4 MAPK8IP1 RARG TTLL12 SPIB IFI35 LOC102723553 LBH PRMT1 DUSP9 GAB1 STRIP1 NUF2 LDLRAP1 OSBP2 CPTP P3H4 SNRNP200 VPS33B PIAS3 CNIH3 RIMBP3 CENPQ FGF19 RNF224 KRT34 C4orf46 PPP6R1 PPP1R13L EPHB6 EBF3 KRT3 PPM1G PHF1 TMEM161A NR2C2AP CEP152 MTA1 ETV2 LIN37 H2BC14 EGR3 VPS9D1 PIGS TAOK2 ADGRL2 GBA2 LOC112268044 PDZD7 ASAP3 GTF2F1 OGFOD2 NT5C TRIM29 SAC3D1 GNGT2 PPCDC INPP5B LGALS9C DHRS11 MKS1 TSPAN8 REEP4 VPS52 ZC3H12D NUSAP1 GMPPA GPKOW SYNGR3 FPGS EXOC7 METTL17 PIK3R2 POLD1 IDH2 VAMP2 MAN2A2 OTP SGSM3 CYB5R1 CIROZ MAP3K3 CDNF CEP15 APEH CACNA2D2 ATP6V1E2 KISS1R PRR36 ANKRD54 VWA5B2 AP3B2 AIP ZNF662 ZNF771 CSPG4 SMARCD2 TNNT2 ATRIP CPSF1 RASSF7 WDR93 CLDND2 CENPP GTF3C2 NOTCH3 BACH2 AGER B4GALNT1 MEP1A PELP1 HDDC3 ENTPD2 FAM78B C8orf82 RGL2 RSPO2 CRACR2B RPS6KB2 LIN7B CTSO ABCD1 ITGB6 TMEM132A BLTP2 NFATC2IP CD1D FADS1 BAG6 SLC9A1 H1-10 TGFBI KRT7 TMEM222 MCRIP2 TWF2 PRRC2A STXBP2 NOTCH2NLR BCKDK SLC35F2 PANK4 CD68 MYOZ2 LRFN4 MAP3K6 ARFIP2 SOWAHA RAD54B RIC8A FAM161A TPI1 MRI1 NHERF2 LOC124907874 MAP3K11 PRDM16 TMEM107 PREB CDC20 TIMD4 DET1 LOC107984004 PI4KA CCDC15 MELTF NYAP2 HROB SH3PXD2A PTPN22 LBX2 KIF4A ADAM11 ACAP3 DNAJB2 CYB561A3 LMF1 POLR2A NDUFS3 MED25 SURF1 SYMPK CDKN2D SYNPO2L LAMB2 TOMM40 RTL10 PGAM2 TNFRSF18 FNIP2 NCAPH2 GADD45GIP1 ACADVL GIPC1 CFAP119 PROB1 RFXANK ACD PYCR1 KIF18A LOC107984956 PHTF2 ACTBL2 DPP9 FHOD1 CARMIL2 MLLT6 NEK6 HOXC4 GRIN1 SLC39A13 HEMK2 IRX3 WDR46 FOXM1 SLC29A4 BANK1 ATAD2 CACNA1F LRSAM1 KIF11 CEP131 ASB2 MDGA1 KAT8 LLGL1 PTK7 RING1 INTS3 FGD3 NAB2 ARHGEF16 TLL2 GSTA4 FGD1 RIMBP3B PLPPR2 GIT1 ZNF575 LEKR1 RTKN SRC AKNAD1 PIM3 SBF1 HSD3B7 PCDHGB3 CPNE1 OR2K2 IKZF3 CNTROB FOXRED2 POU2F2 CUL7 MFAP5 TSEN34 SHISA5 EXOSC5 RBPMS2 ING2 SMIM3 KIF22 GPR137C CP RPS6KL1 BRCA2 ATG9A HACL2 HMGA1 MICALL2 PPL PTRH1 TCEA2 MICA CD96 FHDC1 CCT6B PLEKHG7 KLHDC1 DCAF11 SLC35H1 YIPF2 CXCR4 SPAG4 ATP6V0E2 SLC27A3 GGA1 DPH1 TCHP C1orf21 CARM1 IRX5 MEGF9 NAA40 TSPAN4 ASL LRP4 PQBP1 FGFR1 TGFB1I1 TRIM41 AGPAT1 ZFPL1 BTN3A3 PHF2 PELI3 GBA1 CNOT12 WDR62 ADCY6 SEMA3E FAHD2A GDI1 ADGRA2 CGB2 MOV10 PABPC4 USP5 CMC4 CD55 ARFRP1 MFAP2 DLX4 PABPN1L NADSYN1 NASP KICS2 MAPK11 HRAS G6PC3 MILR1 COL5A3 DGAT2 LRRN1 RRP12 TSC2 RHEBL1 MPP2 DNASE1L1 SGO1 ARHGAP39 MGAT4A RGS5 EIF3G LRWD1 VASP ESS2 KNL1 CD226 TRIM3 MARCHF9 NUDT8 DYNC2I2 PARP2 PACSIN1 SKA3 A3GALT2 C5orf34 LCAT NHLH1 RAD51 PNPLA6 CCN2 DHRS13 LOC124902325 ANG INPP5J IDH3B HR CENPK NUDT22 UBXN11 DNAJC9 FERMT1 MS4A15 POLD2 PRR9 FUT7 FAHD2B APOBEC3B GGA3 KLHDC3 SLC37A2 GYS1 NUBP2 MAP3K7CL SLC25A40 FER1L6 CLIP2 ATP6V0D2 GGT1 PKMYT1 QRICH2 WDR18 TM4SF1 CDK2 DPP3 FZR1 PYCR3 FAM163A PAXX TTC31 NDUFAF3 VSIG10L MYG1 AKT2 ABCA3 LRP10 RAB37 CIMIP2B EDN1 PPP4C MUC13 RGMA CENPU STEAP3 IFI27L1 ABTB1 ACAP1 IGFLR1 OGDH ATAT1 PEA15 UBE2M GGACT TESK1 TIE1 BORCS8-MEF2B FTCDNL1 CLDN7 CCAR2 PCDHGB7 ST14 FANCE FLT1 TMEM232 THOP1 TUBGCP2 MAPKAPK3 ENTREP3 LYNX1 MED15 E4F1 SENP7 MAP2K7 C1orf116 PLSCR4 DRC2 GPC1 SMARCA2 ATOSB CKB C18orf54 IMPA2 TAP2 DLL4 PRRG2 RNF181 ADGRG5 KIF5A ADGRL1 SMIM36 CYP4F3 ACP7 XYLT2 FTSJ1 GPR153 P4HA2 STARD8 BORCS7 TGFB2 LSM4 EHBP1L1 ERAL1 TTLL1 SSNA1 TAF6L TPPP3 MYOM2 PARD6G TONSL HSF1 TIMM44 TNFSF15 TRADD NDUFS2 LRTM2 NOTUM GNB2 ADGRB2 L1CAM GRAMD1A ARHGEF25 NME3 APOE PCBP4 DCHS1 PLVAP TSR3 FAM120C LOC124902693 HMGB2 KIFBP NDRG2 TMEM92 PCDHGA5 EXO1 UBE2O ITGB3BP RAP1GAP TSC22D4-C7ORF61 TMEM150A SPATA4 SF3B2 FGFR4 HYOU1 P2RX5 PPP1R14B ROBO3 ABCF3 LIMD2 HELZ2 FAM171A2 WNK3 PSME2 ZNF33B PRSS36 SLC29A1 PBX3 RAB36 CENPT CLDN34 SLC27A1 KCNF1 OGG1 EPS8L2 TANGO6 HES6 PPM1M TBX4 LPCAT4 TCF7L1 CHCHD10 TPM2 CD151 KRTCAP2 SASS6 FAM3A GNA11 ARID4A NT5E FUT2 EFCAB7 CLDN2 SH2D5 CENPX PCGF1 SLC29A2 ZFYVE19 MYRF RAB26 TBC1D10B PRICKLE3 DRC3 MAP2K2 NAV3 PRR11 TOM1 PSTK CENPI MYC ABHD11 ARHGEF19 RGS4 DLK2 CERS2 GCFC2 MMP25 RANGRF NCKAP5L UVSSA NCOR2 CBX7 CD248 PAK4 ACKR2 SERPINA9 GFPT2 PPT2 CA12 RRAD TRPT1 AP2M1 EVC CENPW TMUB2 KIFC1 MPZ ATAD5 NIT1 NEK5 STX10 CACNB3 C2orf78 NDRG4 SLC75A1 SBK2 DNPEP HCRT APBB1 BAZ2A PKN3 HMG20B BIRC7 ELMOD3 MLF2 MESP1 PIGQ CUEDC2 PHF19 DBNL CENPM FMNL1 ARHGAP4 LZTS1 KHSRP LHB WDR45 LIN52 E2F1 DKK3 P4HTM COLEC11 TSLIG3C PTOV1 DNAAF3 CHERP IL31RA TMEM63B ESYT1 CXXC1 NAT14 TAF5 RNF123 MPG MTCH1 GPAT2 CIB1 CELSR2 CD101 CYP19A1 MYPOP AZIN2 ANTKMT ELFN1 MMS22L NPC1L1 KRT78 MYBBP1A CASKIN2 PLEKHH1 SMC1A RIPOR1 ROGDI CSNK1G2 POLR2J TECPR1 DRC4 ATAD3B AP2A1 PIP4P1 ARSD H2AL3 SH3BGR CRELD2 HDGF KCTD13 MGAT4B KIAA1549L MED24 ADCY3 P3H3 DNAJC5B TCF19 GALE PHF7 C19orf81 SCRN2 SCYL1 MUC12 PPP2R5D KCNS3 UROD BST1 CSNK2B MMP23B COMTD1 IMPDH2 POP5 GATC SEC24C SLC12A4 NCAPG2 C22orf15 DOK3 TCEAL9 FOXRED1 PRKCZ MBLAC2 DMRT1 ZNF385A PBXIP1 NCDN TMEM120A SRRM5 MYBL1 OR56A1 RNF208 ZWILCH TMEM156 SPNS1 ELF5 IRF2 PLEKHA4 TRIM55 CDIP1 FOXP3 ATP6V0B MEIOSIN MYO1C BBS1 EP400 ZMIZ2 HERC2 GRAMD2A EDF1 ANKZF1 UCK1 HID1 EPHA1 CDK10 BRPF3 IRAK1 FGD4 CSRP3 NPDC1 COLEC12 PFDN6 NCAPH ALPK2 AGPAT4 TTC39A LRRK2 NPRL3 ADRM1 ATP5MC1 TOPAZ1 CLTRN SIX3 MYL6B PIK3R5 VPS37C DSCC1 CDCA5 EEF1A2 GLT8D1 MAPK7 KIF20A PACSIN3 IGFBP1 GRAMD1B HHIPL2 FASTK TEAD3 DACT1 LPCAT3 MASTL SHKBP1 KPNA7 MICB MAST3 EPOR SPEG DDX39A TTC9B FBXL19 SEMA3F AP1B1 TYK2 TSPAN33 MAP4K2 EBLN1 HLA-DMB RAPGEF1 APAF1 C11orf65 KLRG1 PCDHGA8 RIMKLB PTCHD4 TMEM200B TMEM179B CD300C TAPBP BRICD5 MAPK8IP2 IL20RA UBALD1 FAM111B PSMB10 SLC26A6 GPR162 ANKRD13B EN2 CARD10 MLXIPL ARHGEF1 NPM3 SH3GL1 COL8A2 VEGFB TLL1 PPP2R5B TOE1 PROSER3 NPTXR TRMT1 TMEM129 NR1H3 SLC30A3 MAST2 SHMT2 DIAPH3 SAMD10 GSDMD FLOT2 FHL3 TMX2 RASGRP2 SCN2A GPS2 SRM GET3 PSMC5 BRSK2 RFPL4B KDR EMSY OVGP1 CCDC136 SMKR1 SYT3 FLT3 ACO2 ALDOB CNPY3 MAGED1 PTGES2 BTN3A1 PFKM STK36 ADISSP NAT2 PDLIM7 PRC1 B3GNT7 PLEKHH3 ZNF107 RAB15 HLA-F PKP3 CCNI2 PFN3 MTMR7 HAUS4 SUSD3 MVD FMNL3 GPSM1 MRPL43 MARS1 CDK4 SPSB2 B3GAT2 ATP2A3 MPV17L2 SREBF1 TBL3 TMEM88 CAMK1 CORO1B RFX2 PLEKHH2 ST8SIA1 RAC3 PLEKHG6 ITPKA TMEM143 FDXR KDM5C TMEM71 HSF2BP NDC80 ZBED2 HAVCR2 ANGPTL7 SIGIRR SPAG5 CDK11B DHFR2 CDK1 GTF2H3 ELL3 PTPN18 PTPRU TROAP TIGD6 PBK BMPR1B USP21 POC1A NEURL4 EMD MTRR MAN1C1 TRMT2A UBR7 RNF40 CSPG5 PHC1 TCHH CACNG8 SYNE2 CLTCL1 TMEM25 TFAP2C LOC102724159 FLT3LG PSIP1 CD200R1 PIM2 OXR1 ARMC3 FIRRM SMYD4 GPR75 CCND3 SMPD4 RP1L1 GPR19 RBM10 ACSS2 ARHGEF40 SPIC PPP1R16A TMEM63C GSK3A CDC25B CENPE SEMA6B EPHB3 PLXNB2 INCENP IL22RA1 SEMA5B CTDSP1 RCOR2 F12 ZBTB17 LMBRD2 WDR76 SH3BP1 MADD MYO19 PYGO1 FSTL3 RABEP2 UQCRC1 E2F8 GABRA1 DCAF8 CTNS UPK1B CTXN1 TSC22D4 SDR39U1 AAAS GSTK1 SP4 PPP1R35 ADTRP CUTA LRCH4 TNFAIP2 DIO2 PABPN1 PASK EYS PYGB TM9SF4 MIS18BP1 RASGEF1A MELK DRG2 PLEKHN1 CHD8 WFDC1 SRGAP2C SLC25A1 CTSV VPS16 PEX16 KLK1 MEN1 TMEM94 BMF PLEK2 DPM2 PGM2L1 PDE4A MAP7D2 YPEL3 IRAG1 DHPS PCK2 METTL26 EFCAB10 MAP3K12 MINK1 PARD6A GAS6 CELF5 TOP1MT ERFE MFSD2A NRXN2 UNC13D ARHGAP25 TRIM28 NME2 SLC7A11 PMM1 ZDHHC24 ATP8B2 EHMT2 SNX1 TAGLN3 NOXO1 CRELD1 THNSL1 GRIN2B EIF2D CSTF3 B3GALT6 SBK1 LRP1 SPATA2L KIAA0319 L3MBTL2 FADS2 GJC2 ANKRD24 TEX36 INSYN1 SHROOM1 SPATA22 FBXO48 TNS2 IL17RC U2AF2 LRRC26 PRR22 TNFRSF10A SLC6A20 SHFL ERG INSL3 EEIG1 SSBP3 HCFC1R1 SLC25A45 LIN28B HIP1 CIAO2B CD40 CORO7 KCNT1 PSD ZP3 KATNB1 PAOX PCDH7 SOX7 TAB1 FAM89B PCSK7 SKA1 CCDC24 MYO9B GFUS FAM234A LIME1 KRT15 ZNF573 PTPN6 ERF ARHGAP27 PSENEN SLC39A7 TMEM178B UBAP2 SLC2A6 ICAM5 BCL2L12 SARS2 SHARPIN SPIN4 ITGA5 FANCI ZNF239 DLGAP5 PTCH1 GDA DPAGT1 WDR83 LIG3 ESCO2 SLC50A1 OTUB1 RELL2 TMEM38A KIFC3 HNRNPUL2 WDR55 ONECUT1 IRF9 CHRNE USP19 SLC25A42 SLC25A10 IFI16 NUP188 ADGRE5 SCAF1 FKBP11 AJM1 C1orf35 B3GALT5 AP3D1 GATA3 SLC26A8 PCNT NCAPG MYEOV LY6E HES2 GPR137 GCAT MKI67 NDUFS8 GPAA1 ECI1 CLMB EXD1 CFD NOP56 PIN1 E2F4 ZNF512B POLL SLC52A2 NRGN ETV4 MYO18A GCDH NELFA CASKIN1 SH2D1B SOX8 RHOBTB1 CYTH2 OAZ3 ODAD1 NTHL1 GOLGA8R EEF2K ACADS CMTM3 CNKSR1 DVL2 GLB1L2 C8G NDUFA2 MAPK12 MIIP MOSPD3 CCDC163 GNB1L PRAC1 MVB12A IL15 SLC44A2 SWI5 ARHGEF17 CD5 ABCB11 RPS19BP1 SLC46A3 PGAP6 SMARCC2 KIF24 NSMF SMOX CYB561D2 ADPRS GPRC5B TMEM106C SYCE2 DDIAS TUBAL3 WNT9A SYNPO RAB24 CYP4F11 ZACN KHK EDA SEMA4B C22orf23 C19orf25 NPRL2 PRUNE2 TEDC1 ARL14EPL ARHGEF39 NCSTN TRA2A MKNK2 IL12B MYOM3 SENP3 ABITRAM PLCG1 TBC1D10A MORC4 PALM3 C13orf46 TPRN ITGB4 GHDC SLC16A13 CAMK2N2 UNC13A PAMR1 DDX41 KIF14 PPARD SUPT5H ADAMTS17 OR2AG2 RHBDL3 RNF167 TNK1 OTUB2 UNC45A ARHGDIA BLM ERCC2 NDUFV1 SLC37A4 SIDT2 POR FAM86B2 NPHP4 QTRT1 ERCC6L ANKLE1 CREB3L4 FGD5 UPF1 ZSWIM8 MRPL38 ZNF519 SPTB CRTC2 EPHA10 SLC38A3 TBC1D9B RNF5 TGFB1 DGCR6L MRNIP LIN54 SLC27A4 INPPL1 TRPM8 H2AC15 NAXE SLC8B1 GRIPAP1 BRIP1 AP5B1 CYB5D1 PPP5C DHX37 RASGEF1C FAM216A NRP2 SMO PDK2 IL12A PPIL2 SAPCD2 HOXA2 TAFAZZIN BTBD6 CERCAM CRB1 IPO9 SRGAP2B LRRC37A3 BRF1 SHISA8 CALM3 USP11 AGFG2 TMEM141 APBA3 MISP3 MEIS3 GABBR2 TRIM65 WTIP TK1 DZIP1L PTPN23 CPLX2 DBN1 INPP5E ZNF414 SLC2A1 SP8 GPR183 CSTPP1 PPP1R11 CDKN3 MMP24-AS1-EDEM2 ENC1 CABP1 INPP5K PBX2 SLC6A8 HINT2 SGSM1 NKX2-1 TRIM10 HHIP SEMA4C DDR1 SEMA4D C1orf141 CCDC74A FLII BCL6B WDR54 TCF25 TBC1D17 EVI5L TP53I11 MBOAT7 FANCC CABCOCO1 CKAP2L GMPR2 EMP2 PRKCD C10orf143 PLCD3 CYP39A1 HCFC1 NELFB FHL2 TUBB4B TLCD2 MYBPH NLGN2 STMN3 TBX2 OCEL1 LDB1 AKT1 DPF1 SPTBN2 GOLT1A SPATA33 C19orf33 FLNA SLC2A9 ANAPC2 TLR9 ABCG4 C2CD4C GTSE1 HOMER3 POLA1 MCM8 COPS7A CDKN2C LPIN3 NAA80 ZNF432 DIPK1A PGAP2 NDUFS7 CALCOCO1 GRINA PMEPA1 RTKN2 GTPBP2 ACTA2 FBXW8 RNASE4 CBLN3 MYB TARS2 LOC124904930 HAUS7 PCLAF UCKL1 DUS3L RLN1 SCAMP3 GAK ZNF580 PARP3 TCIRG1 CCL3L3 BTLA NEDD9 ADCY7 SERINC2 RRP9 SEC14L2 HDGFL2 VWA1 TTC22 ARTN TBC1D24 MUC1 IGSF8 PAPPA2 SPEM2 LOC730098 SLC37A1 BCL2L2 B3GAT3 PIK3CD ENGASE NRM TMEM52 SPC25 TRAF7 ODAPH CCNP SLC17A9 MAP2K6 OTULINL STK11 ZFAND2B ERBB2 LY6G5C CDC42BPB BARX2 PRR14 SPSB3 CIAO1 MUS81 CLN3 CAB39L SLC4A2 H1-0 AGO1 BET1L XAF1 CSRP2 AURKB NLRP1 TXK MUC3A SLC22A16 PACS2 CDKL1 DHX30 GRAMD4 PTDSS2 LZTFL1 GLIPR1L2 SPRYD3 LEAP2 ELP5 CDC45 ST6GALNAC2 KLHDC8B ZMYM3 CDH24 GINS2 SPNS2 ZDHHC11 SART1 TCF3 STARD3 RHBDD3 GLI1 IQGAP3 YIF1B RASD2 MIMS2 MGAM ST8SIA2 XRCC1 HIP1R KLC3 IRF1 PPAN-P2RY11 JCAD DIS3L2 DIP2A PHB2 TSR1 TOP2B CDK11A TUBG1 CHRNB1 SCCPDH MAP7D1 LHX1 STARD5 HOXC6 FUZ URM1 ZNF446 FHIP2B SIPA1 LIG1 C2orf68 IMPDH1 HGS HTR6 DUS1L ARPC1B RNASEH2A KIF21B CEP55 SLC68A1 TLN1 RPUSD3 HDAC11 MMP24 UBTF CHST1 NCKIPSD UNC119 TRAPPC1 ERAP2 SLC38A5 TNFSF12 MOGS ABCC10 MYBL2 TTYH3 AOAH CCRL2 SNX31 SCAP MRPL28 NFATC4 DDX23 CLCN7 FNDC4 TOR2A HECW1 SLC4A11 ARHGAP22 METTL3 FOXO6 SYNGR1 ABCB9 CGB7 EVL TRMU AP4M1 SORBS3 PNPLA2 LAMTOR4 ATPAF2 EIF2B2 DVL3 PLN LHX2 GOLGA2 VKORC1 GRK2 MYPN NFKB2 METAP1D MBLAC1 PRXL2B ARHGEF11 ILDR1 GRIN2C PCIF1 CDKN1C CLN6 PRPH RHOD FGFR3 ERLN INKA2 SSC4D HLF ZGRF1 CDCA3 SCNN1A ACTRT3 DDX11 YBEY PLK3 STEAP1B PCBP3 TRIP6 ZYX H4C4 KRT14 INF2 GMNN RAD54L ACTR1B DVL1 PRSS35 EPN3 LOC124903317 DGKZ ATP13A2 PSMD4 ACOT11 PDE7B LOC124901643 IRF4 MAP1A NUDT1 PDGFRB PISD TIMM17B SNX5 ARHGAP33 ZMYND12 KCTD4 PLD6 PRR19 MED11 GRK6 IVNS1ABP GCN1 PHIP VARS1 APOM CFAP54 ACTN4 SDSL PLLP HMBS CCNE2 BMP8B LTBR RAD23A RHOT2 TJP3 SH3GL3 LRRC46 GPR37L1 ARRDC1 TIGD3 CDC25C PLCZ1 KIF18B PLEKHJ1 FCRL3 PEX6 LONP1 CPT1C CRCT1 CCDC120 CLPTM1L TRAIP WRAP73 MX1 CYBC1 NBEAL1 NEURL1B SLC38A7 GMCL1 GOLGA8H PTH2 WIPF1 ZDHHC1 GRB7 PITPNM3 SLC12A7 TYRO3 MAN1B1 CC2D1B CNPY4 COPS6 CDK5 TDRD9 GRHL3 C9orf153 LRRC51 GINS1 PCOLCE REEP6 R3HDM4 TIMELESS NUP210 TMUB1 SLC43A3 SBNO2 DGKA TUBG2 ARAP1 TAF6 RFESD COPG1 PTPRR DMBX1 PNKP APOL6 RGS2 VSIG1 SHLD1 CDR2L DXO SH2D3C IQCC HDAC7 CLASRP TBXA2R HSD17B11 SEMA4G HOMER2 TLR3 LIPE MTFR2 GINS3 CASZ1 SF3A2 FCHO1 TCN1 ABCB8 ASIC1 U2AF1L4 CCHCR1 PFKFB4 CACNA1G TALDO1 TRPC1 LOC124904970 FGF1 KLK14 CAPN10 SEPTIN8 TRANK1 ISYNA1 BCAT2 CHRFAM7A CD36 KCNQ2 PRRT1 TM7SF2 CBX2 CROCC USP43 KRTCAP3 PAF1 EVI2A ZNF714 SEMA4F TINAGL1 CYP4V2 ENDOG TMEM214 CCDC88B MMACHC ITPR3 TNFRSF12A STK25 RETREG2 XRCC3 SRPRA IGSF9 PLOD3 AK5 CNOT3 SYT13 SLC6A9 DLL1 DALRD3 EIF2B5 CREB3 HAGH CXCR1 CYP3A43 CTU2 RET SMIM29 PCOLCE2 HGFAC GPRIN3 CHURC1 SUSD4 MATCAP1 CCDC22 CIZ1 SRGAP3 ZNF608 KAT2B ULK1 RANGAP1 MARK4 HIRIP3 KRT80 RPAP1 BRWD3 GRTP1 DCTN1 HELLS GARNL3 ADAMTS16 PPARA PLIN5 CYP2S1 HSPB6 UBALD2 PAQR8 FOXR1 BEST3 REX1BD P4HB SRMS PWP2 OAS3 UHRF1 HYI EXOSC10 SMPD2 SCAMP5 RGS3 HECTD3 B4GALNT3 GLE1 NXPH4 ZBTB7C BABAM1 GBX1 ODF1 FOXH1 CAD BICDL1 MAGI3 CAPN12 TKFC IFIT3 HLA-DOB IKBKG CHD5 GTF3C5 BAP1 RMND5B MMS19 SCEL CFAP206 ZDHHC12 WNK4 ATP5F1D TRAPPC14 ATP1A3 CRTC1 ACACB PDLIM3 CDC42BPG GEM DHRS9 HRH4 LRRCC1 TMEM63A PPP6R2 MECOM MUSK STX4 CIT IDH3G LRR1 NES PHF13 SLC27A5 MYRFL SOX30 TACC3 OR51B2 FBXL16 NAA10 GLYR1 CCNDBP1 DGAT1 PTK2B MSI1
Column: NIHMS2206910-supplement-3.xlsx-16_RNA-seq-3-replicate-summary-SYMBOL

Paper: PMC13590123
